Paper: PMC4330344
Source: Rummagene, which extracts columns of genes from supplementary tables. Genes are given as human symbols even where the study used another organism, and not in the table's order.

Column: supp_gku1290_nar-02417-n-2014-File018.docx-3-Gene
Caption: SUPPLEMENTARY DATA
Genes (31): SRSF8 PBX3 TFEB MEIS1 YWHAB RAB34 VAV1 HOXA9 SUPT6H TGFB1 PAK1 ZNF467 CASP1 CCND3 DNMT3B RAB31 GUCY1A1 ZNF451 SKP1 TCF3 MKRN1 SF3B5 EAF2 FADS1 PRKCD SIGIRR PYCARD FGR PRPF8 STAT3 PTPN6

Column: supp_gku1290_nar-02417-n-2014-File018.docx-9-Gene
Caption: SUPPLEMENTARY DATA
Genes (5): FADS1 VAV1 CCND3 PYCARD SKP1
